Paper: PMC4880201
Source: Rummagene, which extracts columns of genes from supplementary tables. Genes are given as human symbols even where the study used another organism, and not in the table's order.

Column: pone.0153102.s009.xlsx-R200asomso-GENE
Caption: bottom 200 genes from the C1150 (C200mso, C200aso, S6 Table) and R964 (R200mso, R200aso, **S7 Table**)  Top 200 ranked genes most highly (R200mso) and lowest (R200aso) expressed in CA1 after recall.(XLSX)  Click here for additional data file
Genes (203): A2M, ABCA1, ABCB10, ACOT2, ACSL1, ACSL3, ACTB, ADGRE1, ADI1, ANXA1, AOX1, APC2, ARPP19, B4GALT1, BCDIN3D, BEND7, C1QTNF5, C3AR1, CCL3, CCL4, CCRL2, CD300A, CD68, CD74, CD86, CDADC1, CDKN2AIP, CLCC1, CLIC2, CLIC4, CLN8, CNTNAP1, CRADD, CRYZL1, CSNK1G1, CTNNBIP1, CTSC, CXCL1, CXCL13, CYBB, DNA2, DVL1, EFNA1, EMILIN2, EPHB3, EXOC3, F10, FAM135A, FARP2, FBLN2, FBRSL1, FLNC, FOXP2, FSTL1, FUCA2, FZD2, GBP4, GCH1, GLIPR1, GLRX2, GLS2, GMPS, GNS, GRHL1, GTF2F1, HAPLN1, HAS2, HCK, HCLS1, HELZ2, HIRA, HNRNPF, ID2, IFI35, IL1B, IL1RN, IL6, ISG20, ITGB2, KCNK2, KIF1A, KLHL18, KPNA1, KRABD3, LCP1, LHFPL2, LIN54, LRG1, LRP6, LRRC28, LYN, MAN2A1, MCM3AP, MEFV, MEIS1, MGAT4A, MOV10, MRPL58, MRPS35, MT1A, MT2A, MTUS1, MYH9, MYRIP, NBN, NECAB3, NFKB2, NFKBIA, NFKBIZ, NFX1, NLRX1, NMNAT1, NPAT, NR1D2, NTAN1, NTRK3, NXT2, ODAD3, OGN, OSBPL5, PARM1, PARP14, PCIF1, PDE12, PDIA3, PGAP1, PGP, PIAS4, PICALM, PKHD1L1, PLAC8, PLAUR, PNKD, POLE3, POMT2, POU6F1, PPFIA3, PPP1R1B, PRDM4, PSMC5, PTTG1, PVR, RAB30, RAB32, RCC2, RGS1, RHBDL3, RHOJ, RNASEL, RNF114, RNF213, ROCK1, RPS6KC1, RTN4R, RXRG, S100A8, S100A9, SBNO2, SCN7A, SEC23B, SELE, SELL, SEMA3G, SH3GL1, SLC16A6, SLC30A9, SLC6A7, SLC7A1, SMYD4, SNRNP48, SNRPD1, SP110, SP140, SPATA2, SPSB1, STAU2, STEAP4, STRA6, STXBP2, STXBP3, TBXAS1, TMEM109, TMEM132A, TMOD1, TNFRSF12A, TNFRSF1B, TNNC2, TPM3, TPP1, TRIM25, TRIM37, TUBG1, UHRF2, UXS1, VPS26B, WLS, XDH, XIAP, YTHDF2, ZBTB45, ZC3HAV1L, ZNF213, ZYX
